Paper: PMC7682094
Gene lists read by software from the paper's tables and supplementary files (Rummagene). Names were converted to human gene symbols, whatever the organism studied; row order is not kept.

Column: 13059_2020_2192_MOESM1_ESM.xlsx-Table_S3-Table_S3_Detected_Cancer_Genes_IntoGen
Caption: under treatment and address these specific questions, we profiled the whole-genome somatic mutations of **1**  Additional file 1. Additional tables. This file contains the supplementary tables referenced in the main text. Table S1 contains clinical information on the adult T-ALL cohort. Table S2 contains clinical information of the public pediatric cohorts. Table S3 contains the detected cancer genes by IntOGen. Table S4 contains the lists of ALL cancer genes of interest found in the literature separated in 3 subtables according to the type of alterations: SNVs and InDels (Table S4.a), CNV (Table S4.b), SV (Table S4.c). Table S5 contains the mutations (SNVs and InDels) that we consider as candidate drivers. Table S6 has the candidate driver CNVs (Table S6.a) and SVs (Table S6.b) of the cohorts analyzed. Table S7 has the time of divergence estimates between primary and relapse estimated as days pre-diagnosis of each patient
Genes (57): AR, CAMTA1, CBL, CCND3, CHD4, CLTCL1, CREBBP, CTCF, DCLRE1C, DNMT3A, ECT2L, EP300, ERG, ETV1, ETV6, FBXW7, FLT3, FYN, GATA3, GOT2, IDH1, IKZF1, IL7R, JAK2, JAK3, KMT2D, KRAS, L1TD1, LRP1, LRP1B, LRP8, MAP3K4, MED12, MSH3, MSH6, MTOR, MYC, NCOR1, NF1, NOTCH1, NRAS, NT5C2, PAX5, PHF6, PIK3CD, PIK3R1, PIK3R5, PTPN11, ROBO2, ROS1, RUNX1, SMARCA4, TBL1XR1, TP53, USP7, USP8, WT1

Column: 13059_2020_2192_MOESM1_ESM.xlsx-Table_S4-Table_S4_ALL_Literature_Cancer_Genes_of_Interest
Genes (180): ABCA3, ABCB1, ABCC3, ABCG2, ABL1, ADD3, AFF1, AKT1, ARID1A, ARID2, ARID5B, ASXL1, ASXL2, ATRX, BAX, BAZ1A, BCL10, BCL11B, BCOR, BLM, BTG1, CASP8AP2, CBL, CCN2, CCND3, CD200, CDKN1B, CDKN2A, CDKN2B, CHD2, CIC, CNOT1, CNOT3, CREBBP, CRLF2, CSF2RA, CTCF, DAP3, DDX3X, DHFR, DHX15, DNM2, DNMT3A, E2F1, EBF1, ECT2L, EED, EHMT2, EP300, ETV6, EZH2, FAT1, FAT3, FBXW7, FLT3, FPGS, FUBP1, GATA3, GNB1, HOXA1, HOXA10, HOXA3, HOXA4, HOXA5, HOXA6, HOXA7, HOXA9, HSPG2, IDH1, IDH2, IKZF1, IKZF5, IL3RA, IL7R, INO80, ITGB1, JAK1, JAK2, JAK3, KDM6A, KIF1B, KIT, KMT2A, KMT2C, KMT2D, KRAS, LCK, LEF1, LMO2, MAGEC3, MAPK1, ME1, MED12, MEF2C, MEF2D, MGA, MLLT1, MLLT10, MPO, MTOR, MYC, MYCN, NCOR1, NEIL3, NF1, NKX2-1, NKX2-2, NOTCH1, NOTCH2, NR3C1, NR3C2, NRAS, NSD2, NT5C2, NT5DC4, NUP214, NUP98, OLIG2, PAG1, PAX5, PER1, PHF6, PIK3CA, PIK3CD, PIK3R1, PKN3, PRDM1, PRKD1, PRPS1, PRPS2, PTEN, PTPN11, PTPN2, PTPRC, RAG1, RAG2, RB1, RGS16, ROR1, RPL10, RPL22, RPL5, RUNX1, SETD2, SF3B1, SH2B3, SLC19A1, SMARCA4, SPI1, STAT5B, SUZ12, TAL1, TAL2, TBL1XR1, TCF3, TCF7, TENM2, TET2, TFG, TLX1, TOX, TP53, TSPYL2, U2AF1, USP7, USP9X, WAC, WT1, XBP1, ZBTB7A, ZC3H18, ZEB2, ZFHX3, ZFP36L1, ZFP36L2, ZKSCAN4, ZMIZ1, ZNF217, ZNF268, ZNF384

Column: 13059_2020_2192_MOESM1_ESM.xlsx-Table_S5-Unnamed_4
Genes (82): ABL1, AFF1, AR, ARID5B, ASXL1, ATRX, BCL11B, BCOR, CBL, CCND3, CDKN2A, CHD4, CIC, CNOT3, CREBBP, CTCF, DCLRE1C, DNM2, DNMT3A, EED, EP300, ETV6, EZH2, FAT1, FAT3, FBXW7, FLT3, FUBP1, GATA3, GNB1, HSPG2, IDH1, IKZF1, IL7R, JAK1, JAK3, KIT, KMT2A, KMT2C, KMT2D, KRAS, L1TD1, LEF1, LRP1, LRP1B, LRP8, MAGEC3, MAP3K4, MED12, MGA, MSH3, MSH6, MTOR, MYC, NCOR1, NF1, NOTCH1, NR3C1, NR3C2, NRAS, NT5C2, NUP98, PHF6, PIK3CA, PIK3CD, PTEN, ROBO2, ROS1, RPL10, SETD2, SH2B3, SMARCA4, STAT5B, SUZ12, TP53, U2AF1, USP7, USP8, USP9X, WT1, ZFHX3, ZNF217
